Gene lists read by software from the paper's tables and supplementary files (Rummagene). Names were converted to human gene symbols, whatever the organism studied; row order is not kept.

Genes (205): HESX1, TBR1, MEIS3, NFE2, ALX3, HEY2, POU3F1, FOXP1, OLIG2, JDP2, RORA, E2F4, MEIS2, POU1F1, TFAP2A, MAX, ZBTB7C, NRL, YY1, HIC2, HOXA10, SNAI2, ZIC4, POU2F1, TBX2, NRF1, ZEB1, NFIX, RELA, HOXB3, SOX9, EVX1, SOX10, GSX1, UNCX, CDX2, YY2, ZBTB7A, GMEB2, FOXP3, GSX2, MAFK, VAX2, FOXD2, PROX1, TBX21, ZIC1, TEAD1, CUX1, LIN54, CREB3L1, HNF1A, CEBPD, BARX1, ZNF263, TBX1, TFAP4, POU5F1B, TCF7L2, USF1, POU4F1, EN1, TEAD3, POU2F2, MEF2C, SRY, EGR1, EVX2, SPDEF, VSX1, VENTX, SREBF1, RXRG, FOXH1, LBX2, DMRT3, ISX, XBP1, BHLHE23, HOXC10, POU3F4, RAX2, CREB1, MEIS1, BARHL2, HOXD12, RUNX3, LMX1B, NHLH1, NFATC3, GATA2, BHLHE22, LHX9, MZF1, HMBOX1, SHOX, GSC, PAX5, FOXO6, NKX6-2, FOXO3, HOXA5, NFATC1, MYF6, TFE3, FOXG1, RFX3, BSX, TBX5, THAP1, TFEB, NFAT5, ETV3, REL, SREBF2, FOXO4, NOTO, PRRX1, HNF4G, NR2C2, NEUROD2, NKX2-3, MSX2, TEAD4, EOMES, TCF4, OTX2, MGA, DLX6, HOXA2, ZNF354C, MLX, USF2, CEBPA, FOXD1, NFIL3, MIXL1, FOSL1, HOXB2, FOS, PITX3, NR4A2, FIGLA, FOXA1, FOSL2, STAT3, HOXC11, OTX1, RHOXF1, NKX3-2, VAX1, BHLHE40, CDX1, BHLHE41, OLIG3, JUNB, POU3F2, ESX1, TEF, FOXP2, MSC, GBX1, HEY1, LBX1, CEBPE, RAX, ATF7, TBX20, ESR2, GBX2, HLF, TCF3, NFIC, ZBTB18, JUND, FOXL1, NFYB, NR2F1, MSX1, TBX4, JUN, OLIG1, CLOCK, NKX2-8, HOXC12, TBX15, CUX2, ID4, NEUROG2, MLXIPL, FOXI1, VSX2, TFEC, KLF5, DBP, ISL2, HOXD11, HLTF, RFX4, CEBPB, CREB3, POU3F3, E2F1, MNT, NFIA
Column: 12864_2016_3163_MOESM5_ESM.xlsx-Sheet1-Model_Name

Paper: PMC5070092
